Paper: PMC13672013
Gene lists read by software from the paper's tables and supplementary files (Rummagene). Names were converted to human gene symbols, whatever the organism studied; row order is not kept.

Column: Table3.docx-0-Gene
Genes (16): TPI1, PFKM, TBP, PGK1, TP63, MVD, FDFT1, GPI, HMGCR, ENO1, ACAT2, SCD, PFKP, SQLE, HMGCS1, HK1
